Source: Rummagene, which extracts columns of genes from supplementary tables. Genes are given as human symbols even where the study used another organism, and not in the table's order.

Genes (5): NTHL1 ATM PALB2 BRCA1 BRCA2
Column: oyad044.pdf-4-Gene; oyad044.nxml--Gene
Caption: at diagnosis. Further information about each patient with a germline mutation is included in **Table 3**  Characteristics of patients with germline mutationsATMBRCA2BRCA1PALB2CHEK2, APCNTHL1

Paper: PMC10243789
